Paper: PMC9936887
Source: Rummagene, which extracts columns of genes from supplementary tables. Genes are given as human symbols even where the study used another organism, and not in the table's order.

Column: ijn-18-721.nxml--Formula
Caption: ranged from 90 ± 0.125 nm to 179.33 ± 4.509 nm as shown in **Table 4**  Coded Independent Variables and Properties of PVS -PLGA-NPsCode of AF1F2F3F4F5F6F7F8F9
Genes (7): F3, F7, F9, F5, F8, F2, ATP5PF
